Paper: PMC10150479
Source: Rummagene, which extracts columns of genes from supplementary tables. Genes are given as human symbols even where the study used another organism, and not in the table's order.

Column: 12920_2023_1518_MOESM2_ESM.xlsx-Sheet1-Gene
Caption: Supplementary Material 2
Genes (140): MYO7A TTC8 STX3 ARSG KCNJ13 IFT140 LRTOMT LRP5 SUFU EFEMP1 RPE65 MERTK CFAP418 TMEM138 IMPDH1 MKKS ARL3 CHM AGBL5 NPHP4 BBS9 POC1B RGS9BP KATNIP ARL2BP PCARE CYP4V2 RS1 NMNAT1 RDH12 CLRN1 BBS2 SPATA7 PRPH2 TCTN1 RP1 CEP41 BBS7 MYO15A LCA5 CSPP1 IFT27 PDE6C EPS8 RPGRIP1L TRPM1 PDE6A CDH3 NRL MKS1 TMEM237 ZNF408 CNGB1 COL18A1 PDE6B CC2D2A GNAT2 SRD5A3 CWC27 OTOF GPR179 KCNV2 CIB2 GUCY2D FZD4 PJVK ADAM9 BBS1 ADGRV1 KIAA0586 RLBP1 RBP3 CRB1 ABHD12 CEP290 ATF6 CACNA1F CDHR1 JAG1 RP1L1 LRAT ALMS1 FAM149B1 MAK RCBTB1 BBS12 SLC22A4 KIF7 CRX ESRRB CNNM4 EMC1 WHRN CDH23 CLN3 RPGRIP1 USH1C MFRP AHI1 PROM1 COL9A1 BEST1 ARL6 PCDH15 IQCB1 REEP6 ADAMTS18 NPHP1 IFT38 IMPG2 INPP5E BBS10 CNGA3 CERKL WDR19 CFAP410 PRPF8 NR2E3 AIPL1 RPGR ABCA4 OTX2 USH2A BBS4 FAM161A USH1G RIMS2 CLN5 RDH5 VPS13B CABP4 TMEM67 CNGB3 GPR45 BBS5 PNPT1 TULP1 ADGRA3 CEP120 EYS
